Source: Rummagene, which extracts columns of genes from supplementary tables. Genes are given as human symbols even where the study used another organism, and not in the table's order.

Genes (397): G6PD, PRIM1, PHF19, TSEN2, RUMY4, MRPL52, SKA2, RDH13, CAD, STRBP, DCK, NUP37, CHRNA5, GTF3C2, EXOSC8, PKP4, GMNN, WFS1, AURKB, HMBS, DUT, SKA1, TTC13, HDAC1, DTL, DNAJB6, EGLN3, DNMT1, CDKN3, USP1, CENPE, HNRNPA3, ACTR5, RFC3, TLE6, GINS4, MTG1, HCFC1, TMEM45B, MCM5, RFX5, NEDD8, ILF3, DSCC1, RHOQ, ZNF232, DNAAF10, NUP85, NCAPD2, PSPH, DDX41, HSPA4, SLC7A11, TOP2A, CENPA, DDIT4, DHX9, PDSS1, CCNF, DCTPP1, PHLDA2, ATRIP, NUP62, CENPM, RCC2, TFCP2, FBXO5, PSME3, TYSND1, GALR2, NUP155, WDR54, TOR3A, TXN, FOXD1, WDR12, RFWD3, DYNLT2B, BCS1L, CHST10, LOX, TROAP, ABHD12, PBK, POLA2, NUP188, CHEK1, DHDH, EXOSC2, NME1, KIF23, FERMT1, IRX3, TSEN54, SAAL1, SQLE, ZSCAN16, H2BC21, TSPAN8, FASN, PA2G4, CSRP2, SDF2L1, CCNA2, BIRC7, BRI3BP, SLC5A6, MSH2, DNAJC9, ZFP36, FOS, SLC2A14, POLR1G, DEPDC1, MCTS1, CENPF, KIF4A, CDK5, ZNF503, RRS1, CDK6, REXO4, SLC46A1, HMMR, HSPA1A, PRR11, FIBCD1, CDC7, MCM4, STXBP6, HDAC4, CDT1, RRP7A, NUF2, PRR7, A4GALT, ANGEL2, PARP1, ZNF518A, MELK, RUVBL1, CCT5, ARV1, RANGAP1, MIIP, NUAK1, HSPA1B, FANCI, DONSON, FOXM1, P4HA2, PPP1R3E, MANEAL, SAC3D1, TIMELESS, MAD2L1, ASPM, FLVCR1, EXO1, ECT2, TNFRSF21, SACK1D, DKK1, DNAJB11, CCNB1, TUBA1A, TACC3, CCDC14, FHL3, FTSJ3, NHP2, CDCA4, MCM7, CDCA3, COL7A1, IGFBP3, CDCA8, SLBP, TTF2, SNRPF, PIK3IP1, KIF20B, FAM111A, PLIN2, CENPK, E2F2, KIF2C, CASP2, BIRC5, RPIA, CENPO, TUSC2, FOXRED2, NQO1, MED10, GINS3, BANF1, TCHP, FAM111B, SLC22A5, RRM2, SMTN, BLTP2, DCLRE1B, CENPB, TBC1D7, ZNF416, NAE1, NOL11, HSPH1, PPIH, MRPS23, SPAG4, XPO1, XRCC3, KAT2A, HSPB1, RFC4, UCN2, POLR2L, GNB1L, PFDN6, MRPL24, HELLS, TARBP1, DLGAP5, DEPDC1B, AHSA1, NEK2, POLQ, FANCB, NDRG1, MCRS1, RBM15B, CA12, NCAPG, CKS2, NCOA5, ZMYM1, PCSK9, TPX2, SLC38A6, CSE1L, FAM13A, RPUSD1, PHF21A, ADCK2, HSPA14, CPSF6, RBM45, CIP2A, LRP8, AKR1B10, RRM1, FN3KRP, PITX1, BLM, EME1, POLE2, METTL3, NXT2, SLC25A19, PLAC8, ZNF165, ZNF30, PFKFB4, CEP55, AURKA, RRP15, CKAP2, TAF4, SLC7A6, GNPDA1, ABCC4, SOX18, ESCO2, RACGAP1, NBEAL2, ITGA5, HLA-G, ALG6, PUSL1, ARID3B, RCN2, APOO, ZWILCH, STX10, POLR3K, TUFT1, STC1, CHCHD3, CSTF2, METTL13, CCNO, CRYBB2, CATSPER1, MRTO4, CHAF1A, RRAS, HNRNPA1, POP1, FSCN2, MCM6, SLC6A8, LSM4, CDC123, NUP107, CDCA7, SPIN4, DDIT3, LBR, PPFIA4, FDPS, UBE2T, MT1X, ZMYND19, BUB1B, NCKIPSD, SKP2, CCDC138, EPDR1, PCNA, CDC20, GADD45B, ZNF114, ITGAE, NOP56, USP39, FANCG, DUS1L, RCOR2, PNCK, CDC25C, DTNA, INTS3, COPS6, LYAR, CENPI, ALKBH2, PFAS, CACYBP, PHF14, UHRF1, YEATS2, CHAF1B, ZNF512B, NUP42, MCM2, TIGD5, LRP11, STXBP5, DOLK, FKBP14, NFXL1, PLK1, UBL4A, TTL, PIR, GINS2, SPC25, SNRPD1, NDC80, ANAPC4, POLG2, SETMAR, KIF20A, CCN5, TTK, TMEM201, ZNF142, ASNS, ACYP1, CDC25A, TYMS, RAN, CHST3, ACLY, NEIL3, CA5B, PRICKLE4, NOL3, PAQR4, MCM3, WDR4, SNRPC, PRC1, PALLD, DARS2, HABP4, CKLF, FEN1, HASPIN, TAP2, CDCA2, ATP5MC1, TIPIN, GYS1
Column: 12967_2020_2492_MOESM6_ESM.xlsx-ICGC-cohort-id; 12967_2020_2492_MOESM1_ESM.xlsx-ARGexp-id
Caption: prediction ability of this prognostic signature using HCC samples from ICGC database (Additional file **6**)  Additional file 6: Table S5. Hypoxia-related gene expression profile of HCC in ICGC cohort

Genes (285): WDR12, GADD45B, NEDD8, CKLF, TIPIN, PFKFB4, TUSC2, AHSA1, CDCA8, KIF4A, TNFRSF21, BUB1B, CCN5, G6PD, AURKB, SMTN, FASN, CDT1, STX10, E2F2, FKBP14, DTNA, CHST10, RRAS, MCM4, SNRPC, NQO1, ACYP1, RFC3, ATP5MC1, ECT2, NUP107, CHRNA5, HELLS, ZNF232, NCAPD2, COPS6, LOX, CA5B, BCS1L, CCNB1, AURKA, DCLRE1B, DTL, TSEN2, CHAF1A, KIF23, FOXD1, WFS1, SLC6A8, CENPI, EXOSC8, FHL3, FEN1, RAN, DONSON, EXO1, NBEAL2, MAD2L1, RUVBL1, CDCA3, LRP8, CA12, DUS1L, POLG2, GINS3, HABP4, ITGA5, CCT5, POLA2, SDF2L1, MCM3, MCM6, GINS4, ILF3, INTS3, HSPH1, KIF2C, ZWILCH, PBK, BIRC7, SKP2, NUP37, FTSJ3, CHCHD3, TXN, USP39, TYMS, CENPE, SLC22A5, PSME3, BIRC5, BLTP2, CDC25A, CDKN3, TUFT1, CRYBB2, CCNA2, CEP55, MELK, PRC1, SLC5A6, NOL3, NUP188, PHF14, PDSS1, PCNA, ARID3B, ZFP36, NOL11, PRR11, MRPL24, CDC25C, CENPF, SAC3D1, GINS2, NCAPG, POLQ, ZMYM1, BANF1, TTK, CENPM, CHST3, TPX2, PSPH, YEATS2, NUP85, SLBP, CACYBP, SLC7A11, CCNF, TTF2, POLR1G, MCTS1, PKP4, FAM111A, GYS1, H2BC21, SLC7A6, TROAP, SNRPD1, CASP2, MCM2, RFX5, IGFBP3, SNRPF, GNB1L, CHAF1B, PIR, NUAK1, FOXRED2, ANGEL2, NME1, POP1, TAF4, ACTR5, HCFC1, PALLD, NCKIPSD, DHX9, NUP62, ACLY, NEIL3, XPO1, DUT, RBM15B, EXOSC2, MT1X, RACGAP1, PPIH, TSPAN8, PFAS, CDK6, ALG6, ASPM, RPIA, GTF3C2, CDC123, TARBP1, TOR3A, SPAG4, POLE2, FN3KRP, EGLN3, HMBS, NUP42, DNAJB6, TOP2A, CDCA4, POLR2L, GALR2, RCN2, TLE6, PLAC8, PITX1, CKAP2, CSTF2, FOS, CENPB, USP1, PARP1, NXT2, DDIT4, MSH2, NDRG1, HSPA14, POLR3K, MCM7, PHLDA2, LSM4, ABCC4, CDC7, FBXO5, FDPS, CDC20, PPFIA4, HDAC4, METTL3, PRIM1, NEK2, A4GALT, PHF21A, TFCP2, XRCC3, TACC3, ZNF142, DNMT1, ZNF165, BLM, RRM1, WDR4, NUP155, GMNN, SETMAR, DDX41, HDAC1, SQLE, TIMELESS, DDIT3, PRR7, RFC4, MRPL52, HSPA4, LBR, DARS2, ITGAE, MCM5, SLC38A6, GNPDA1, CSE1L, CPSF6, CENPO, RRM2, COL7A1, TTC13, DCK, CDK5, HMMR, FOXM1, PLK1, CKS2, FANCG, AKR1B10, RANGAP1, RRS1, RFWD3, FSCN2, DNAJC9, RHOQ, REXO4, CSRP2, PAQR4, DKK1, CENPA, ASNS, CHEK1, KIF20A, SOX18, MCRS1, TAP2, STXBP6, ADCK2, MTG1, UBL4A, STC1
Column: 12967_2020_2492_MOESM8_ESM.xlsx-GSE14520_cohort-geneNames
Caption: training set for an independent evaluation, and the HCC cohort from GSE14520 (Additional file **8**)  Additional file 8: Table S6. Hypoxia-related gene expression profile of HCC in GSE14520 cohort

Genes (290): TNFRSF21, ECT2, RPUSD1, RRM1, SNRPF, NUP37, FANCB, SKP2, NUP42, NME1, BLM, KIF20A, NOL11, PHF14, SMTN, PITX1, FIBCD1, DONSON, PFAS, WDR54, PHLDA2, AHSA1, CASP2, GINS2, SPC25, CSTF2, CDCA8, MCM7, HSPA4, BLTP2, POLE2, XPO1, MCTS1, GINS3, CCNB1, KIF20B, RHOQ, KIF23, PRR7, HASPIN, PAQR4, NEIL3, SNRPD1, CDCA4, SLC25A19, ASPM, MSH2, CDC25C, E2F2, CIP2A, CDCA7, ILF3, TUFT1, CDC25A, HMMR, CDC7, POP1, SAAL1, CCNF, BIRC5, NCKIPSD, NOP56, CDCA2, HSPH1, GADD45B, RACGAP1, DEPDC1, SAC3D1, DOLK, PRIM1, RRP15, SLC7A11, NCOA5, TIPIN, IGFBP3, PNCK, TYMS, NQO1, MELK, TTF2, NUF2, GNB1L, CDC123, FTSJ3, RAN, DNAJB6, TAF4, TOP2A, CCNA2, PPIH, SKA1, POLQ, DDX41, TPX2, CKAP2, SLC38A6, SACK1D, CENPM, DCTPP1, TROAP, POLA2, PUSL1, PCNA, SPIN4, METTL13, CCDC138, SLC6A8, DHDH, MCM5, RCOR2, DARS2, NEK2, CENPI, ZNF30, FANCG, SLC7A6, NDRG1, TTK, CENPF, PBK, ASNS, NCAPG, EME1, PLK1, MCM2, GTF3C2, MCRS1, FLVCR1, CEP55, ACLY, FOXM1, HSPA14, GYS1, ALG6, DCLRE1B, GNPDA1, CENPA, LOX, DSCC1, CHAF1A, CDT1, MRTO4, EXOSC2, MANEAL, DTL, MCM6, CHCHD3, XRCC3, CKS2, FBXO5, NUP62, LBR, RCC2, G6PD, PHF19, BANF1, CDCA3, NHP2, HMBS, HDAC4, RANGAP1, DHX9, KIF2C, ZNF114, NUP85, NBEAL2, PPFIA4, NUP107, ABHD12, ACTR5, MCM4, CDKN3, DCK, COPS6, HNRNPA3, METTL3, CDK5, PSPH, RBM15B, UBE2T, RFC4, CENPK, FAM111B, PDSS1, PSME3, SLC22A5, CKLF, HCFC1, CCDC14, PHF21A, TMEM201, MED10, CDC20, TACC3, ZNF232, LSM4, AKR1B10, TUSC2, CACYBP, ZMYND19, MIIP, ITGA5, TBC1D7, STRBP, EGLN3, SPAG4, PFKFB4, POLR2L, CSE1L, DNAJC9, CAD, RFWD3, EXO1, FHL3, GINS4, SNRPC, CHEK1, BRI3BP, DLGAP5, FANCI, MCM3, TSEN2, ESCO2, NUP188, NEDD8, CHAF1B, CPSF6, TIGD5, KIF4A, NDC80, ZNF512B, ZMYM1, DEPDC1B, AURKB, UBL4A, DNMT1, NCAPD2, DNAAF10, ZNF142, RCN2, EPDR1, LRP11, PRC1, TIMELESS, TTL, LRP8, RUVBL1, HELLS, REXO4, NFXL1, SKA2, RRS1, PA2G4, CCT5, FDPS, LYAR, RRP7A, WDR12, CENPB, FEN1, NUP155, RPIA, MAD2L1, CHST10, RRM2, TXN, MRPS23, CHRNA5, YEATS2, RUMY4, TSEN54, POLG2, USP1, ANAPC4, USP39, UHRF1, HDAC1, SLBP, STXBP5, CENPE, NAE1, BUB1B, PRR11, ACYP1, POLR1G, CENPO, RBM45, FKBP14, AURKA, WDR4
Column: 12967_2020_2492_MOESM4_ESM.xlsx-uniCox-id
Caption: 291 DEGs significantly related to OS of HCC patients (P < 0.01) (Additional file **4**)  Additional file 4: Table S4. Univariate analysis with Cox proportional hazard model

Paper: PMC7487492
